Paper: PMC12498355
Source: Rummagene, which extracts columns of genes from supplementary tables. Genes are given as human symbols even where the study used another organism, and not in the table's order.

Column: rcmb.2024-0595LES1.docx-0-ensembleID; rcmb.2024-0595LES1.docx-0-gene
Genes (42): MZF1 CCDC51 GDF9 TRAPPC2B SARNP NDUFS5 PPIG LRRN2 PROSER3 ATP5PO RIOK2 MRPL39 NFAT5 MDM4 LNPEP SEM1 HMGN5 RBSN APOOL NDUFA1 DNAJC8 PHF14 NSMCE2 PUM3 SLC25A16 DBI PBDC1 ZNF32 APIP RPL22L1 RPL26L1 GNL2 CWF19L2 RPL36AL RNF38 DCTN4 RWDD1 CSAD LPP LRCH3 DPH5 SSB

Column: rcmb.2024-0595LES1.docx-1-gene
Genes (38): POLR2K MYOM2 GIMAP7 RPL22L1 EAF2 ZNF264 HOOK3 ANXA9 RPL36A-HNRNPH2 MDM4 LSM3 GNL3 SLC35E3 SLC25A16 CCDC51 DBI MDM2 PDE5A TSPAN2 MYL6B SNRPD2 RPL36A SPAG7 RDH5 ZMAT3 AMT PUM3 WDFY2 XIAP SSB HTATSF1 CSAD PGPEP1 NSA2 SLC60A2 RELL1 GNL2 ZNF830

Column: rcmb.2024-0595LES1.docx-3-ensembleID
Genes (102): NDUFS1 NDUFV2 COX10 NDUFA2 ATP6AP1 SDHD ATP5PD PPA2 NDUFA1 NDUFB9 UQCRHL ATP5MC1 COXFA4 COX8A ATP6V0E1 ATP5ME ATP5MF UQCR11 TCIRG1 ATP6V0C COX7A2 ATP6V1B2 ATP6V0E2 COX11 ATP5MG NDUFC1 COX17 NDUFB2 NDUFAB1 COX7C NDUFB6 NDUFV1 PPA1 UQCRB NDUFA3 ATP6V1E1 COX6C NDUFA11 SDHA NDUFB1 UQCRC2 ATP5PF NDUFA9 ATP5F1C COX4I1 COX6A1 NDUFB8 COX5B COX7B COX6B1 NDUFS5 ATP6V0D1 ATP6V1E2 ATP6V0A1 UQCRC1 COX15 UQCRQ ATP5F1B ATP5MC3 UQCR10 NDUFB3 NDUFB10 ATP6V1D UQCRH NDUFA10 ATP5MC2 ATP5PB NDUFS3 ATP6V1F ATP6V1G1 SDHB ATP6V0B NDUFV3 LHPP ATP6V0A2 NDUFB5 ATP6V1C1 ATP6V1H NDUFS8 NDUFS2 ATP6V1A ATP5F1E NDUFA6 COX5A NDUFS4 ATP6V1G2 CYC1 ATP5PO NDUFA7 ATP5F1D NDUFB7 ATP5F1A NDUFC2 NDUFS7 COX7A2L ATP6V1C2 NDUFS6 SDHC NDUFA5 NDUFB4 NDUFA8 UQCRFS1

Column: rcmb.2024-0595LES1.docx-3-gene
Genes (115): MT-CO2 CYC1 COX10 NDUFC1 COX8A NDUFS6 NDUFA6 COX15 NDUFS1 UQCRFS1 ATP5F1B NDUFB1 COX5A COX6C ATP5ME MT-ND6 PPA1 UQCRC2 MT-ND4 UQCR11 COX6A1 COX17 ATP5MC1 ATP5PB NDUFV2 ATP6V0E2 ATP5PD NDUFB8 ATP5F1E MT-ND4L NDUFA5 ATP5F1A COX7A2 UQCRH ATP6V1C1 NDUFAB1 ATP6AP1 COX7C MT-ATP8 NDUFB5 UQCRC1 NDUFA8 ATP6V0D1 UQCR10 ATP5MF ATP6V1G2 UQCRHL MT-ND2 ATP5PF NDUFS5 NDUFB2 NDUFA11 NDUFB6 COXFA4 COX4I1 ATP6V0C COX6B1 NDUFB4 COX7B NDUFS8 NDUFB3 COX5B MT-ND1 MT-ND3 ATP6V1F SDHD ATP6V1E2 ATP5MC3 ATP5F1D ATP6V0A2 NDUFA10 SDHC ATP5MC2 NDUFA1 MT-CO1 ATP5MG UQCRB ATP6V0A1 MT-CO3 ATP6V0E1 PPA2 NDUFB7 NDUFS4 ATP6V1H NDUFV3 ATP6V1C2 NDUFS2 COX11 SDHB NDUFB10 TCIRG1 ATP5PO ATP6V1B2 MT-ND5 NDUFS7 COX7A2L NDUFS3 ATP6V0B NDUFV1 NDUFB9 LHPP ATP6V1E1 SDHA ATP5F1C MT-ATP6 ATP6V1A ATP6V1D NDUFC2 NDUFA7 UQCRQ NDUFA2 ATP6V1G1 MT-CYB NDUFA3 NDUFA9
